Source: Rummagene, which extracts columns of genes from supplementary tables. Genes are given as human symbols even where the study used another organism, and not in the table's order.

Genes (13): CDK19, NTM, GJA1, PTPRQ, TMEM191C, ITGA10, KISS1, MARCKSL1, RGCC, EEIG2, CDCA7, TPM2, CREB3L4
Column: fphar-13-955595.nxml--Co-expressed
Caption: and MDA-MB-231 tumor cells that normally lack Tpm2.1, there are 86 genes in common (**Table 1**)  RNAseq data showing the thirteen genes that are elevated in expression (co-expressed) in normal human foreskin fibroblasts (HFF) and MDAMB-231 cells expressing Tpm2.1. In the HFF cells after Tpm2.1 knockdown and the MDA-MB-231 cells, there were 86 genes that were elevated in expression (inversely co-expressed)SAMD9LSECTM1SLC22A23SSTR2STX11THEMIS2TMEM140TMEM229BTNIFSF10TRANK1TYMPUSP18ZNF467ZNFX1

Genes (18): APOL1, CDK18, CH25H, CXCL11, CCL5, CEACAM1, CFB, CMPK2, CD24, CXCL16, BAMBI, BATF2, CXCL10, ASPHD2, CTSS, APOBEC3G, CPEB3, ATF3
Column: fphar-13-955595.nxml--Inverserly_Co-expressed

Genes (17): CYP1B1, HLA-F, HERC6, EPSTI1, TENT5A, IDO1, RIGI, HERC5, GCH1, GBP5, DDX60, GIMAP2, GBP4, HLA-B, GNAO1, DHX58, GRIP2
Column: fphar-13-955595.nxml--Unnamed_2

Genes (15): KIF26B, IFITM10, IFIT1, ISG20, MX2, IFIH1, IFIT3, IL4I1, ISG15, MX1, IFIT2, LAMP3, IFI6, LMO2, RPL23A
Column: fphar-13-955595.nxml--Unnamed_3

Genes (18): OAS3, OAS1, SAMD9, OAS2, PLAAT4, OASL, RSAD2, PATL2, PRRG4, NCOA7, PCDH1, RTP4, PLEKHA4, PARP12, PLEKHF1, PARP14, PIK3AP1, RRAD
Column: fphar-13-955595.nxml--Unnamed_4

Genes (13): ZNFX1, THEMIS2, ZNF467, SAMD9L, TMEM229B, SSTR2, USP18, SECTM1, STX11, TYMP, TMEM140, SLC22A23, TRANK1
Column: fphar-13-955595.nxml--Unnamed_5

Paper: PMC9589226
